Source: Rummagene, which extracts columns of genes from supplementary tables. Genes are given as human symbols even where the study used another organism, and not in the table's order.

Genes (977): AATF, ABCD4, ABCE1, ABCF1, ABHD10, ACADVL, ACD, ACIN1, ACP1, ACSL3, ACTN1, ACTN4, ADAM9, ADGRG6, ADGRL1, ADRM1, AGAP3, AHCTF1, AK2, AKAP1, AKIRIN1, ALAS1, ALG3, ALKBH2, ALKBH3, AMD1, AMMECR1L, AMPD2, ANKLE2, ANKRD10, ANKRD11, ANKRD17, ANKRD52, ANLN, ANXA1, ANXA11, ANXA2, ANXA5, AP1G1, AP2M1, AP2S1, API5, APRT, APTX, ARFIP2, ARFRP1, ARHGAP11A, ARHGAP12, ARHGAP29, ARHGDIA, ARHGEF11, ARHGEF7, ARIH2, ARL16, ARPP19, ASPH, ASXL1, ATAD3A, ATAD3B, ATG12, ATG4B, ATG5, ATP13A3, ATP2A2, ATP2B1, ATP5F1C, ATP5ME, ATP5PB, ATP6V0B, ATXN2L, AUP1, AURKB, AXL, AZIN1, BAIAP2, BANF1, BAX, BCAR1, BCCIP, BCL2L12, BCL7B, BCL9L, BCLAF1, BCOR, BEX3, BIN3, BOD1, BRD2, BRD8, BRIX1, BRMS1, BSG, BTG3, BUD23, C11orf58, C18orf21, C1orf35, C8orf33, CALM1, CALR, CALU, CAP1, CBX6, CCDC47, CCNB1, CCND1, CCND3, CCNE1, CCNJ, CCNT1, CCT2, CCT4, CCT6A, CCT7, CD151, CD44, CD59, CDC123, CDC20, CDC25A, CDC25B, CDC42EP1, CDCA3, CDCA5, CDCA8, CDCP1, CDIPT, CDK1, CDK10, CDK16, CDK2, CDK4, CELF1, CENATAC, CFL1, CGGBP1, CHAF1A, CHCHD3, CHMP1A, CHMP7, CHORDC1, CHTF18, CHTF8, CIAO1, CIAPIN1, CKAP2, CKAP5, CKB, CLDND1, CLK2, CLPTM1L, CLTC, CNN2, CNOT1, CNOT7, CNOT8, CNOT9, COPB2, COPS3, COPS6, COXFA4, CPOX, CPSF7, CREBBP, CRIM1, CSE1L, CSNK1A1, CSNK1D, CSNK2A1, CTBP1, CTBP2, CTDP1, CTDSP2, CTNNA1, CTNNB1, CTU2, CUL1, CUL3, CUL4A, CXXC1, CYB5B, CYC1, CYRIB, DALRD3, DAZAP1, DBF4, DBN1, DBR1, DCBLD2, DCUN1D5, DDA1, DDB1, DDOST, DDR1, DDX11, DDX21, DDX42, DDX5, DDX54, DDX55, DEF8, DENND4B, DEPDC1, DHPS, DHX30, DHX33, DHX57, DICER1, DIS3, DLG1, DMAC2, DNAAF5, DNAJA1, DNAJB6, DNAJC2, DNAJC8, DPH2, DPP7, DTL, DUS1L, DUSP11, DVL1, DYNC2I2, DYNLL2, DYRK1A, DYRK2, E2F4, E2F6, EAF1, EDRF1, EFHD2, EFTUD2, EHMT1, EHMT2, EI24, EIF1, EIF1AD, EIF1AX, EIF2A, EIF2AK4, EIF3B, EIF3E, EIF3G, EIF3H, EIF3I, EIF3L, EIF3M, EIF4A2, EIF4A3, EIF4B, EIF4E2, EIF4G1, EIF4H, ELF2, ELK1, ELOB, ELOC, ELP2, EME1, ENAH, ENC1, ENOPH1, ENTR1, EP300, EP400, EPHA2, EPN1, ERBIN, ERCC1, EREG, ERRFI1, ESPL1, ESRP2, ESYT1, EWSR1, EXOC7, EXOSC10, EXOSC2, EXOSC8, EXOSC9, EZH2, F3, FAM120A, FAM120AOS, FAM133B, FAM32A, FAM3C, FANCA, FANCG, FAR1, FASTK, FASTKD1, FASTKD4, FAT1, FBRSL1, FBXO7, FBXO9, FHL2, FIGNL1, FKBP10, FLAD1, FLII, FLNA, FOSL1, FOXK2, FOXM1, FUBP1, FUS, FXR1, FYRD1, G2E3, G3BP1, G3BP2, GADD45A, GAK, GAL, GAS2L1, GAS6, GDI1, GEMIN7, GGA3, GGCT, GIPC1, GLS, GLT8D1, GLYR1, GNB2, GOLT1B, GPATCH4, GPBP1, GPBP1L1, GPS1, GPX4, GRAMD1A, GRB2, GRHPR, GRINA, GRK2, GRK6, GSPT1, GSTP1, GTF3A, GTSF1, GUK1, GZF1, HARS1, HDAC7, HDGF, HDLBP, HECTD1, HERPUD1, HIRIP3, HJURP, HLA-E, HMG20B, HMGA2, HMGB1, HMGCR, HMGCS1, HMGN1, HNRNPA1, HNRNPA2B1, HNRNPA3, HNRNPAB, HNRNPC, HNRNPD, HNRNPF, HNRNPH1, HNRNPH3, HNRNPK, HNRNPM, HNRNPR, HP1BP3, HRAS, HSD17B10, HSF1, HSPA14, HSPH1, HTATSF1, HTRA2, IARS1, IDH3B, IFRD2, IGF2BP2, ILF3, IMPDH1, INF2, INO80E, INTS11, IPO5, IPO7, IQCB1, IRAK1, IRF3, ISCU, ISYNA1, ITGA3, ITGA6, ITPRID2, JMJD8, JPT1, KARS1, KAT2A, KCNN4, KCTD3, KDM1A, KDM5A, KHDRBS1, KIF18B, KIF20A, KIF23, KITLG, KLHDC4, KMT5A, KMT5B, KPNA4, KPNB1, KRR1, KRT8, LAMA5, LAMB3, LAMP1, LARP1, LARP4B, LBR, LDLR, LENG8, LGALS8, LMF2, LRPPRC, LRRC42, LRRC45, LRWD1, LSM12, LSM14B, LTBP3, LTBR, LUC7L3, LYAR, LYPLA2, MAD2L1, MAEA, MAK16, MALT1, MAPK11, MAPK13, MAPK1IP1L, MARCHF6, MARCHF7, MARK2, MARK3, MAZ, MBD1, MBNL1, MBTD1, MCAT, MCL1, MCM10, MCM3AP, MCM4, MCPH1, MCRS1, MDH1, MDH2, MDM4, MED13, MED13L, MED16, MED25, MED6, MET, METTL26, METTL2A, METTL3, MFN2, MIB2, MINK1, MIS12, MLEC, MLST8, MLXIP, MORF4L1, MORF4L2, MOSPD1, MPRIP, MRM2, MRPL14, MRPL17, MRPL2, MRPL20, MRPL22, MRPL3, MRPL33, MRPL4, MRPL43, MRPL51, MRPL52, MRPL55, MRPS15, MRPS18B, MRPS23, MRPS34, MSL1, MSLN, MTCH1, MTDH, MTF2, MTHFD2, MTRR, MTUS1, MTX3, MYBBP1A, MYEOV, MYH10, MYNN, MYO1C, MYO9B, NAB2, NADK, NAP1L4, NASP, NAT9, NCAPD3, NCAPG, NDUFA10, NDUFB10, NDUFV1, NET1, NF2, NFAT5, NFE2L1, NFKBIB, NIFK, NIP7, NOB1, NOC2L, NOL11, NOL7, NOL8, NOLC1, NOP16, NOP2, NOP56, NPEPPS, NPM1, NPM3, NR2C2AP, NR4A1, NRBP1, NRDC, NSUN2, NUBP2, NUFIP2, NUMA1, NUP50, NUP54, NUP58, NUP85, NUP98, ODC1, OTUD6B, OXA1L, OXSR1, P4HB, PABIR2, PABPC1, PAFAH1B1, PAFAH1B2, PAPOLA, PARP2, PAXX, PCGF3, PCNX3, PCSK7, PDCD11, PDIA6, PDXDC1, PDZD8, PEA15, PEX5, PFDN2, PGS1, PHF3, PHRF1, PI4KB, PIMREG, PIP4K2A, PIP4K2C, PIP5K1A, PISD, PKD1, PKN2, PLAU, PLCD3, PLEC, PLEKHB2, PLEKHH3, PLK3, PLK4, PLXNB2, PMM2, PNO1, POGK, POGZ, POLDIP3, POLR1C, POLR2B, POLR2E, POLRMT, POM121, POM121C, POP4, POP5, PPDPF, PPHLN1, PPIA, PPIF, PPP1R12C, PPP1R14B, PPP2R5D, PPP4C, PPP4R1, PPP6C, PPP6R3, PPRC1, PQBP1, PRC1, PRCC, PRDX2, PREB, PRPF19, PRPF38A, PRPF38B, PRPF39, PRPF40A, PRRC1, PSMA4, PSMB5, PSMC5, PSMD14, PSMD4, PTBP1, PTDSS2, PTGES3, PTP4A2, PTPN23, PTRH2, PTTG1IP, PUF60, PUM1, PUM2, PUS1, PUSL1, PVR, PXN, QRICH1, QSOX2, QTRT2, RAB17, RAB35, RAC1, RAD21, RAD23B, RAD51C, RAF1, RAN, RANBP3, RANGAP1, RANGRF, RASSF1, RBBP5, RBM22, RBM25, RBM26, RBM3, RBM38, RBM39, RBM42, RBM8A, RBPJ, RCC2, RECQL4, REEP4, RFC4, RFWD3, RHEB, RHOA, RIF1, RIOK1, RITA1, RLIG1, RMP64, RNF121, RNF181, RNF40, RNF44, RNF7, RNGTT, RNH1, RNPS1, RPL24, RPL3, RPL7L1, RPL9, RPN2, RPP38, RPRD2, RPS16, RPS21, RPS24, RPS5, RPS6KB1, RPS6KB2, RPS9, RPUSD1, RRBP1, RRN3, RSRC2, RSRP1, RTN4, RUNX1, RUSC1, RWDD1, SAAL1, SAP30BP, SAT1, SAT2, SAV1, SBF1, SCAF1, SCD, SCRIB, SDC4, SDF4, SDHA, SEC16A, SEC61A1, SEH1L, SELENOF, SENP6, SETD4, SETD5, SF1, SF3B2, SF3B3, SF3B6, SH2D3A, SH3GL1, SHCBP1, SHMT2, SIGIRR, SIGMAR1, SINHCAF, SIRT7, SLBP, SLC16A3, SLC19A1, SLC20A1, SLC25A11, SLC25A22, SLC25A38, SLC25A39, SLC29A2, SLC35B1, SLC38A2, SLC39A14, SLC39A4, SLC3A2, SLC4A2, SLC66A2, SLC6A8, SLC71A1, SLC75A1, SLCO4A1, SLK, SLTM, SMARCC2, SMARCD1, SMARCD2, SMC3, SMC4, SMG5, SMG7, SMNDC1, SMPD4, SMURF1, SMURF2, SNAPC5, SNF8, SNRNP200, SNRNP70, SNRPB2, SNRPD1, SNRPG, SNW1, SNX17, SOCS4, SOD2, SON, SPATS2, SPEG, SPEN, SPINT1, SPOPL, SPOUT1, SRM, SRP68, SRPRA, SRRM1, SRRM2, SRRT, SRSF10, SRSF11, SRSF2, SRSF4, SRSF7, SS18L1, SSBP4, SSR4, ST13, ST6GALNAC4, STAU1, STK16, STK25, STOML2, STRAP, STRN4, SUPT4H1, SUPT5H, SURF4, SYNCRIP, SYNGR2, SYNRG, TAF1C, TAF2, TARBP2, TBC1D17, TBL1XR1, TCEAL8, TCEAL9, TCERG1, TCF20, TCF3, TCF7L2, TCOF1, TELO2, TES, TFAM, TFDP1, TFRC, THAP12, THOC2, THOP1, THRAP3, TIAL1, TIMM17A, TIMM50, TIMM8B, TIMP1, TINAGL1, TINF2, TKT, TLCD3A, TM9SF3, TMEM11, TMEM147, TMEM18, TMEM214, TMEM69, TMEM87A, TMEM9B, TMPO, TNFRSF10B, TNFRSF12A, TNPO1, TNRC6A, TOMM34, TOMM40, TOP1, TOPBP1, TOR1AIP2, TPP2, TPR, TPRA1, TPX2, TRA2B, TRABD, TRAF7, TRIM25, TRIM27, TRIM28, TRIM65, TRIP10, TRIP12, TRIP6, TRMT1, TRMU, TSN, TSPAN5, TSR1, TTF2, TUBB6, TXLNA, TXNL4A, TXNRD1, U2AF1, U2AF2, UBA2, UBAP1, UBAP2L, UBE2C, UBE2J2, UBE2O, UBE2Q1, UBE2R2, UBE2T, UBE2Z, UBL5, UBN1, UBTF, UBXN6, UHRF1, ULK3, UNC119, UPP1, USF2, USP10, USP14, USP3, USP34, USP47, UTP4, VARS1, VCAN, VCF1, VDAC3, VEGFA, VPS35, VTA1, WAC, WDR1, WDR18, WDR26, WDR35, WDR36, WDR43, WDR75, WDR90, XPO1, XRCC6, XRN2, YAP1, YDJC, YME1L1, YTHDF2, YTHDF3, YWHAB, YWHAE, YWHAZ, ZBTB35, ZC3H18, ZDHHC7, ZDHHC8, ZMYND8, ZNF142, ZNF146, ZNF195, ZNF207, ZNF263, ZNF3, ZNF317, ZNF384, ZNF598, ZNF669, ZNF692, ZNF706, ZNG1A
Column: ncomms15522-s7.xlsx-Y36C_exonSkipping_Metadata-gene_symbols
Caption: Supplementary Data 6List of Genes with significant Intron Retention events in E7107 treated PHF5A WT cell lines and significant Exon Skipping events in E7107 treated PHF5A Y36C cell lines

Genes (1141): AAR2, ABCF2, ABCF3, ACIN1, ACLY, ACSS1, ACTA2, ACTB, ACTBL2, ACTG1, ACTL6A, ACTN1, ACTN4, ACTR2, ADAR, ADARB1, ADRM1, AEBP1, AGGF1, AGL, AGO1, AHCY, AHNAK, AKAP17A, AKAP8, ALB, ALDOA, ALDOC, ALYREF, ANAPC1, ANAPC2, ANAPC4, ANAPC5, ANAPC7, ANKRD11, ANP32A, ANXA1, ANXA2, AP1G1, AP2B1, AP3D1, APEX1, APOBEC3A, AQR, ARCN1, ARGLU1, ARHGEF2, ARID1A, ARID1B, ARID2, ARL6IP4, ARPC3, ARPC4, ASH2L, ATAD3A, ATAD3B, ATP1B3, ATP5F1B, ATP5ME, ATR, ATRX, BAG2, BAZ1A, BCAS1, BCAS2, BCL2L2, BCLAF1, BEND3, BHLHE40, BRD8, BRPF3, BUB3, BUD13, BUD31, BZW1, C10orf71, C19orf53, C1QBP, C1orf35, C9orf78, CACTIN, CACYBP, CAD, CALML5, CAMK2A, CAMK2B, CAMK2G, CAND1, CAPZA1, CASC3, CASKIN1, CAST, CBX3, CCAR1, CCAR2, CCDC12, CCDC22, CCDC47, CCDC9, CCNK, CCNQ, CCT2, CCT3, CCT4, CCT5, CCT6A, CCT7, CCT8, CD2BP2, CDC23, CDC27, CDC40, CDC5L, CDC73, CDK1, CDK10, CDK11A, CDK11B, CDK12, CDK9, CDKL5, CDPF1, CDSN, CELF1, CELF2, CELF3, CELF4, CELF5, CELF6, CFAP20, CGB2, CHAF1B, CHAMP1, CHD4, CHD8, CHERP, CHTF18, CHTOP, CIP2A, CIRBP, CIRSR, CKAP5, CKMT1A, CKMT1B, CLASRP, CLK1, CLK2, CLK3, CLK4, CLNS1A, CLP1, CLTC, CLTCL1, CMTR1, CNOT3, CNOT9, COIL, COL1A1, COPA, COPB1, COPB2, COPG1, CORO1B, CORO1C, CPS1, CPSF1, CPSF2, CPSF3, CPSF4, CPSF6, CPSF7, CREBBP, CRIPT, CRNKL1, CSE1L, CSN3, CSNK2A1, CSNK2A2, CSNK2B, CSTF1, CSTF3, CTNNB1, CTNNBL1, CTNND1, CTSD, CUL4A, CUX1, CWC15, CWC22, CWC25, CWC27, CWF19L1, CWF19L2, DBR1, DCD, DDB1, DDX1, DDX17, DDX18, DDX19A, DDX19B, DDX20, DDX21, DDX23, DDX27, DDX39A, DDX39B, DDX3X, DDX3Y, DDX41, DDX42, DDX46, DDX5, DDX50, DDX6, DEK, DENR, DHX15, DHX16, DHX30, DHX34, DHX35, DHX36, DHX38, DHX40, DHX57, DHX8, DHX9, DIDO1, DIS3, DKC1, DLGAP5, DNAJA1, DNAJB1, DNAJC13, DNAJC17, DNAJC6, DNAJC8, DNM2, DNMT1, DPF2, DSG1, DSP, DUSP11, DYNC1H1, DYNC1I2, DYNC1LI1, EBNA1BP2, EEF1A1, EEF1A2, EEF1D, EEF1E1, EEF1G, EEF2, EFTUD2, EIF2A, EIF2AK4, EIF2B1, EIF2B4, EIF2B5, EIF2S2, EIF2S3, EIF3A, EIF3B, EIF3C, EIF3CL, EIF3E, EIF3F, EIF3H, EIF3I, EIF3L, EIF3M, EIF4A1, EIF4A2, EIF4A3, EIF4B, EIF4G1, EIF4H, ELAVL1, ELAVL2, ELAVL3, ELAVL4, ELMO2, ENO1, ENTREP3, EP300, EPRS1, ERH, ESRP2, ESS2, ESYT1, EWSR1, EXOC2, EXOC4, EXOC5, EXOC6B, EXOSC10, EXOSC2, EXOSC3, EXOSC4, EXOSC5, EXOSC6, EXOSC7, EXOSC8, EXOSC9, EZR, FABP5, FAM120A, FAM131B, FAM32A, FAM50A, FAM50B, FANCI, FARSA, FASN, FBL, FGD6, FIP1L1, FLG2, FLNA, FLNB, FMR1, FNBP4, FRA10AC1, FRG1, FUBP1, FUBP3, FUS, FYTTD1, G3BP2, GAPDH, GATAD2A, GATAD2B, GBE1, GCFC2, GCN1, GEMIN2, GEMIN4, GEMIN5, GEMIN6, GEMIN8, GFAP, GLE1, GNL3, GNL3L, GPATCH1, GPATCH11, GPATCH3, GPATCH8, GPI, GPKOW, GRSF1, GSPT1, GTF2I, GTF3C1, GTF3C2, GTF3C3, GTF3C4, GTF3C5, H1-0, H1-4, H2AC13, H2AC4, H2AC7, H2AC8, H2AX, H2BC11, H2BC12, H4C1, H4C11, H4C12, H4C13, H4C14, H4C15, H4C16, H4C2, H4C3, H4C4, H4C5, H4C6, H4C8, H4C9, HBB, HCFC1, HDAC2, HELZ2, HIP1R, HMGA1, HMGB2, HNRNPA0, HNRNPA1, HNRNPA2B1, HNRNPA3, HNRNPAB, HNRNPC, HNRNPCL1, HNRNPD, HNRNPDL, HNRNPF, HNRNPH1, HNRNPH2, HNRNPH3, HNRNPK, HNRNPL, HNRNPLL, HNRNPM, HNRNPR, HNRNPU, HNRNPUL1, HNRNPUL2, HP1BP3, HSDL2, HSP90AA1, HSP90AB1, HSP90B1, HSPA1A, HSPA1B, HSPA2, HSPA4, HSPA5, HSPA6, HSPA8, HSPB1, HSPD1, HSPH1, HTATSF1, IARS1, IGF2BP1, IGF2BP3, IK, ILF2, ILF3, IMPDH1, IMPDH2, INTS1, INTS14, INTS3, INTS4, INTS5, INTS6, INTS6L, INTS7, IQGAP1, IRF2BPL, ISY1, ITPRIP, JUP, KANSL3, KARS1, KDM1A, KHDC4, KHDRBS1, KHDRBS3, KHSRP, KIF11, KIF16B, KIF17, KIF23, KIF2B, KIF4A, KIN, KNG1, KPNA1, KPNA2, KPNA6, KPNB1, KPRP, KRT1, KRT2, KRT75, KRT9, KRTAP10-1, KRTAP4-3, LARP7, LAS1L, LDHA, LENG1, LGALS3, LGALS7, LMNA, LMNB1, LRPPRC, LSM1, LSM10, LSM2, LSM3, LSM4, LSM5, LSM6, LSM7, LSM8, LUC7L, LUC7L2, LUC7L3, LYZ, MACF1, MAGOH, MAGOHB, MAP1B, MAP4, MAPRE1, MAPT, MATR3, MBD3, MBD5, MBNL1, MBNL2, MBNL3, MBP, MCM2, MCM3, MCM4, MCM5, MCM6, MCM7, MED1, MED12, MED23, MED8, MFAP1, MFSD11, MIOS, MOCOS, MORF4L1, MOV10, MRE11, MRPL12, MSH2, MSH6, MSI1, MSI2, MSN, MTA1, MTA2, MTREX, MVP, MYEF2, MYH9, MYL1, MYL6, MYL6B, MYPN, NAA38, NAP1L1, NCAPD2, NCAPD3, NCAPG, NCAPG2, NCAPH, NCAPH2, NCBP1, NCBP2, NCBP3, NCOA5, NCOR1, NDUFAF5, NDUFS7, NEDD1, NEFH, NEFL, NEFM, NELFA, NELFB, NELFE, NFKBIL1, NIBAN2, NIPBL, NKAP, NKAPD1, NME1, NMI, NOL9, NOLC1, NONO, NOP56, NOP58, NOP9, NOSIP, NOVA1, NOVA2, NPAT, NPM1, NPM3, NRIP2, NSRP1, NSUN2, NUCKS1, NUCLEOLIN, NUDT21, NUMA1, NUP107, NUP133, NUP153, NUP160, NUP205, NUP210, NUP214, NUP35, NUP54, NUP88, NUP93, NUP98, NXF1, NXT1, OGT, ORC3, PA2G4, PABPC1, PABPC4, PABPN1, PAICS, PAIP1, PALLD, PARP1, PAXBP1, PBRM1, PCBP1, PCBP2, PCBP3, PCBP4, PCID2, PCNP, PCP4, PDCD11, PDCD6, PDCD7, PDIA3, PDIA4, PDIA6, PDS5A, PELP1, PFKL, PFKM, PFKP, PGAM1, PGAM2, PGAM5, PGD, PGK1, PHAX, PHB2, PHF5A, PIK3R3, PKD1, PKM, PLP1, PLRG1, PMS2, PNN, POF1B, POLDIP3, POLR1C, POLR2C, POLR2E, POLR3A, POLR3B, POLR3C, PPHLN1, PPIB, PPIE, PPIG, PPIH, PPIL1, PPIL2, PPIL3, PPIL4, PPM1G, PPP1CA, PPP1CB, PPP1CC, PPP1R10, PPP1R8, PPP2CA, PPP2CB, PPP2R1A, PPP2R1B, PPP2R2B, PPP4C, PPP4R2, PPP4R3A, PPP6C, PPP6R1, PPWD1, PQBP1, PRCC, PRDX1, PRDX2, PRIM2, PRKCH, PRKDC, PRKRIP1, PRMT1, PRMT5, PRP4K, PRPF18, PRPF19, PRPF3, PRPF31, PRPF38A, PRPF38B, PRPF39, PRPF4, PRPF40A, PRPF40B, PRPF6, PRPF8, PRRC2A, PSEN1, PSIP1, PSKH1, PSMA1, PSMA2, PSMA3, PSMA5, PSMA6, PSMA7, PSMB1, PSMB2, PSMB3, PSMB4, PSMB6, PSMC1, PSMC2, PSMC3, PSMC4, PSMC5, PSMD1, PSMD11, PSMD12, PSMD14, PSMD2, PSMD3, PSMD6, PSMD7, PSME3, PSME3IP1, PTBP1, PTBP2, PTBP3, PTGES3, PTPA, PUF60, PYGL, QKI, RACGAP1, RACK1, RAD21, RAD50, RADIL, RAE1, RALY, RALYL, RAN, RANBP2, RANBP9, RANGAP1, RARS1, RAVER1, RAVER2, RBBP4, RBBP5, RBBP6, RBFOX2, RBM10, RBM14, RBM15, RBM15B, RBM17, RBM18, RBM22, RBM23, RBM25, RBM26, RBM27, RBM3, RBM39, RBM4, RBM42, RBM45, RBM47, RBM4B, RBM5, RBM7, RBM8A, RBMS1, RBMX, RBMX2, RBMXL1, RBMXL2, RCC1, RCC2, RDX, RFC3, RFC4, RFC5, RIF1, RIMS1, RIN1, RNF113A, RNF20, RNF213, RNF34, RNF40, RNPC3, RNPS1, RPL10, RPL13, RPL13A, RPL14, RPL15, RPL17, RPL18, RPL18A, RPL19, RPL22, RPL24, RPL26, RPL27A, RPL28, RPL29, RPL3, RPL30, RPL31, RPL35, RPL35A, RPL38, RPL4, RPL5, RPL6, RPL7, RPL7A, RPL8, RPL9, RPLP0, RPP30, RPS11, RPS12, RPS13, RPS14, RPS15, RPS15A, RPS16, RPS17, RPS18, RPS19, RPS2, RPS20, RPS23, RPS27A, RPS28, RPS3, RPS3A, RPS4X, RPS5, RPS6, RPS8, RPS9, RPSA, RRP12, RSRC1, RTCB, RTRAF, RUVBL1, RUVBL2, S100A10, S100A11, S100A8, S100A9, SAFB, SAFB2, SAP18, SAP30BP, SARNP, SART1, SART3, SCAF11, SCAF4, SCAF8, SDE2, SEC13, SEC31A, SEC31B, SELENBP1, SEMG1, SEMG2, SERBP1, SERPINB3, SET, SETDB1, SF1, SF3A1, SF3A2, SF3A3, SF3B1, SF3B2, SF3B3, SF3B4, SF3B5, SF3B6, SFI1, SFN, SFPQ, SFSWAP, SHCBP1, SLC25A3, SLC25A5, SLC3A2, SLC4A1AP, SLFN5, SLTM, SLU7, SMARCA1, SMARCA2, SMARCA4, SMARCA5, SMARCAD1, SMARCB1, SMARCC1, SMARCC2, SMARCD1, SMARCD2, SMARCD3, SMARCE1, SMC1A, SMC2, SMC3, SMC4, SMCHD1, SMN1, SMN2, SMNDC1, SMU1, SNCA, SND1, SNED1, SNIP1, SNRNP200, SNRNP25, SNRNP27, SNRNP35, SNRNP40, SNRNP48, SNRNP70, SNRPA, SNRPA1, SNRPB, SNRPB2, SNRPC, SNRPD1, SNRPD2, SNRPD3, SNRPE, SNRPF, SNRPG, SNRPN, SNU13, SNURF, SNW1, SNX6, SON, SPEN, SPTAN1, SPTBN1, SQSTM1, SREK1, SRP19, SRP68, SRP72, SRPK1, SRPK2, SRPK3, SRRM1, SRRM2, SRRT, SRSF1, SRSF10, SRSF11, SRSF12, SRSF2, SRSF3, SRSF4, SRSF5, SRSF6, SRSF7, SRSF8, SRSF9, SSB, SSRP1, STAG2, STEEP1, STRAP, STRBP, SUB1, SUGP1, SUMO1, SUMO3, SYF2, SYMPK, SYNCRIP, SYNE1, SYT1, TAF1, TAF15, TAF5, TAF6, TALDO1, TANC1, TARDBP, TARS1, TBC1D10B, TBC1D22B, TBL1XR1, TCERG1, TCP1, TDRD3, TEX10, TFE3, TFIP11, TFRC, THOC1, THOC2, THOC3, THOC5, THOC6, THOC7, THRAP3, TIA1, TIAL1, TJP1, TKT, TLE3, TLK1, TMSB4X, TNPO1, TNPO2, TOE1, TOP1MT, TOP2A, TOPORS, TOX4, TP53BP1, TPM3, TPM4, TPR, TPX2, TRA2A, TRA2B, TRIM21, TRIM24, TRIM28, TRIR, TRMT1L, TRRAP, TSC2, TSLIG2, TSLIG3B, TTC14, TTI1, TTN, TUBA1B, TUBA4A, TUBB, TUBB2A, TUBB4A, TUBB4B, TUBB6, TUBGCP3, TXLNA, TXNL4A, U2AF1, U2AF1L4, U2AF2, U2SURP, UBA1, UBA52, UBE2O, UBL5, UBQLN4, UBR5, UHMK1, UPF1, USO1, USP28, USP39, USP42, USP7, UTP20, VARS1, VASP, VCL, VCP, VIM, VIRMA, VPS35, WAPL, WBP11, WBP4, WDHD1, WDR33, WDR5, WDR70, WDR77, WDR82, WDR83, WTAP, XAB2, XPO1, XRCC5, XRCC6, XRN1, XRN2, YBX1, YBX3, YJU2, YJU2B, YTHDC1, YWHAB, YWHAE, YWHAG, YWHAQ, YY1, ZBTB35, ZBTB7A, ZC3H11A, ZC3H13, ZC3H14, ZC3H18, ZC3H4, ZC3HAV1, ZCCHC10, ZCCHC8, ZCRB1, ZFR, ZMAT2, ZMAT5, ZMYM3, ZNF207, ZNF326, ZNF346, ZNF830, ZRSR2
Column: ncomms15522-s3.xlsx-all-Gene_Symbol
Caption: Supplementary Data 2Curated Splicing Related Gene List

Paper: PMC5458519 (part 4 of 4)
